Paper: PMC13809542
Source: Rummagene, which extracts columns of genes from supplementary tables. Genes are given as human symbols even where the study used another organism, and not in the table's order.

Column: 42995_2026_418_MOESM9_ESM.xlsx-Supp_Table_7-Gene_Name
Genes (33): BLOC1S2, CTSC, ABCB1, CTRB1, WARS1, ATP6V0D1, YARS1, CPT2, CPT1A, ATP6V1A, VARS1, PCK2, BCL2A1, AARS1, SIAE, DPYD, TNR, ACAA2, HARS1, ASNSD1, MMP7, IFI30, CTSL, ACADM, HADHA, PPT1, CARS1, SGPL1, NAGLU, FUCA1, ACOX3, PLCD4, KARS1

Column: 42995_2026_418_MOESM10_ESM.xlsx-Supp_Table_8-Gene_Name
Genes (19): ACAA2, ACSBG2, PSMD6, GAMT, ACADM, HHEX, CTRB1, ADAMTS16, CHIA, A2M, MMP7, ASNSD1, CPA4, PSMD14, TNR, HADHA, PSMA4, PSMD4, CPA2

Column: 42995_2026_418_MOESM12_ESM.xlsx-Supp_Table_10-Gene_Name
Genes (8): CPT1A, ACSL5, ACAA2, ACADM, ACSBG2, ACAD9, CPT2, ACADVL
